Paper: PMC10680873
Gene lists read by software from the paper's tables and supplementary files (Rummagene). Names were converted to human gene symbols, whatever the organism studied; row order is not kept.

Column: media-2.xlsx-Sheet1-gene
Caption: 823 proteins detected in both M1 and M2 CM (Fig. 3a,b; Ext. Fig. 4d; **Dataset 2**)  Dataset 2. Proteins identified by mass spectrometry in conditioned media isolated from M1- and M2-polarized THP-1 macrophages
Genes (1066): A2M, AARS1, ABCF1, ABHD10, ABRACL, ACAT1, ACAT2, ACBD3, ACIN1, ACLY, ACO2, ACOD1, ACP1, ACSL1, ACTA1, ACTA2, ACTB, ACTBL2, ACTC1, ACTG1, ACTG2, ACTN1, ACTN2, ACTN3, ACTN4, ACTR2, ACTR3, ACTR3B, ACTR3C, ACYP2, ADA2, ADAM10, ADAMDEC1, ADGRL3, ADK, ADPRS, AGRN, AGT, AHCY, AHNAK, AIFM1, AIMP1, AIP, AK1, AK2, AKR1A1, AKR1B1, AKR7A2, ALAD, ALB, ALCAM, ALDH16A1, ALDH9A1, ALDOA, ALDOC, ALYREF, AMPD2, AMPD3, ANP32A, ANPEP, ANXA1, ANXA11, ANXA2, ANXA5, AP1B1, AP1S1, AP1S2, AP2B1, AP3B1, APEH, APEX1, APLP2, APOBR, APOC2, APOE, APOL2, APRT, ARCN1, ARHGDIA, ARHGDIB, ARHGEF2, ARIH1, ARPC1B, ARPC2, ARPC4, ARPC5, ARRB1, ASAH1, ATG3, ATG7, ATIC, ATOX1, ATP5F1A, ATP5F1B, ATP6V1A, ATP6V1B1, ATP6V1B2, ATP6V1E1, ATP6V1G1, ATP6V1H, ATRN, ATXN10, AZU1, B2M, BASP1, BCAP31, BCL2L13, BCLAF1, BID, BIN2, BLVRA, BLVRB, BOLA2, BPNT1, BSG, C2, C3, CA2, CALR, CAMK2D, CAND1, CAND2, CAP1, CAPG, CAPN1, CAPN2, CAPNS1, CAPRIN1, CAPZA1, CAPZA2, CAPZB, CAST, CAT, CBFB, CBR1, CBR3, CBX3, CCAR2, CCDC25, CCL3, CCL3L1, CCL5, CCT2, CCT3, CCT4, CCT5, CCT6A, CCT7, CCT8, CD14, CD163, CD276, CD33, CD36, CD44, CD59, CD81, CD84, CDC37, CDC42, CDK5RAP3, CDK6, CDKN2AIP, CDV3, CERT1, CES1, CFH, CFL1, CFL2, CHI3L1, CHIT1, CHMP4B, CHMP5, CKB, CLEC11A, CLIC1, CLIC4, CLTB, CLTC, CLTCL1, CMAS, CMPK1, CMPK2, CNBP, CNDP2, CNPY2, CNPY3, COL1A1, COL6A1, COL7A1, COPA, COPB1, COPB2, COPG1, COPG2, COPS4, CORO1A, CORO1B, CORO1C, CPPED1, CRKL, CRMP1, CSDE1, CSE1L, CSF1R, CSRP1, CST3, CSTB, CTNNA1, CTPS1, CTSA, CTSB, CTSC, CTSD, CTSG, CTSH, CTSL, CTSO, CTSS, CTSV, CTSZ, CXCL10, CXCL8, CXCL9, CYRIB, DARS1, DBI, DBNL, DCTD, DDB1, DDX1, DDX17, DDX3X, DDX3Y, DECR1, DENR, DES, DHX15, DHX9, DIABLO, DLD, DNAJA1, DNAJB11, DNAJC7, DNASE2, DNM1L, DNM2, DNM3, DNPEP, DOCK8, DPP3, DPP7, DPYSL2, DPYSL3, DRAP1, DSTN, DYNC1H1, DYNC1I2, DYNC1LI1, DYNLL1, ECM1, EDF1, EEA1, EEF1A1, EEF1A2, EEF1D, EEF1G, EEF2, EFHD2, EHD4, EIF2A, EIF2B4, EIF2S1, EIF2S3, EIF2S3B, EIF3B, EIF3C, EIF3CL, EIF3E, EIF3F, EIF3J, EIF3L, EIF4A1, EIF4A2, EIF4A3, EIF4B, EIF4G1, EIF4G2, EIF4H, EIF5A, EIF5A2, EIF5AL1, EIF5B, EIF6, ELOC, EMILIN2, EML2, ENO1, ENO2, ENO3, EPB41L2, EPB41L3, EPRS1, ERH, ERO1A, ERP29, ESD, ESYT1, ETFA, ETFB, EZR, F13A1, FABP4, FABP5, FARSA, FARSB, FASN, FCER1G, FDPS, FEN1, FERMT3, FH, FKBP1A, FKBP4, FLNB, FLNC, FN1, FSCN1, FUBP1, FUS, G3BP1, G6PD, GALM, GALNT6, GAPDH, GAPDHS, GAPVD1, GART, GAS6, GATM, GBE1, GBP1, GBP2, GBP3, GBP5, GC, GCLC, GDI1, GDI2, GFER, GFPT1, GFPT2, GGA1, GGH, GIT2, GLA, GLG1, GLO1, GLUL, GM2A, GMPPB, GNAI1, GNAI2, GNAI3, GNB2, GNB4, GNLY, GNS, GOLM1, GORASP2, GOT2, GPC4, GPI, GPNMB, GRB2, GRN, GRPEL1, GSN, GSR, GSTK1, GSTM1, GSTM3, GSTM4, GSTM5, GSTO1, GSTP1, H1-1, H1-2, H1-3, H1-4, H1-5, H1-6, H2AC1, H2AC11, H2AC12, H2AC14, H2AC18, H2AC20, H2AC21, H2AC25, H2AC4, H2AC6, H2AC7, H2AJ, H2AX, H2AZ1, H2AZ2, H2BC1, H2BC11, H2BC12, H2BC12L, H2BC13, H2BC14, H2BC15, H2BC17, H2BC18, H2BC21, H2BC26, H2BC3, H2BC5, H2BC9, H3-3A, H3-4, H3-5, H3C1, H3C15, H4C1, HADH, HAGH, HARS1, HAT1, HCFC1, HCLS1, HDGF, HEBP1, HEBP2, HELZ2, HEXA, HEXB, HFE, HINT3, HK1, HK2, HLA-A, HLA-B, HLA-C, HLA-DRB1, HMGA1, HMGB1, HMGB2, HMGN2, HMGN3, HNMT, HNRNPA1, HNRNPA2B1, HNRNPA3, HNRNPD, HNRNPF, HNRNPH1, HNRNPH2, HNRNPK, HNRNPL, HNRNPM, HNRNPR, HNRNPU, HNRNPUL2, HP, HPR, HPRT1, HSD17B10, HSP90AA1, HSP90AB1, HSP90B1, HSPA1A, HSPA1B, HSPA1L, HSPA2, HSPA4, HSPA4L, HSPA5, HSPA6, HSPA8, HSPA9, HSPB1, HSPD1, HSPE1, HSPH1, IARS2, ICAM1, IDH1, IDH2, IDI1, IDO1, IFI16, IFI30, IFIT2, IFIT3, IGF2R, IGFBP4, IGFBP7, IL4I1, ILF3, IMPA1, INPP5D, IPO5, IPO9, IQGAP1, IRGQ, ISG15, ITGAM, ITGB1, ITGB2, ITIH2, ITM2B, KARS1, KCTD12, KHSRP, KIF5B, KPNA2, KPNB1, KRT1, KRT10, KTN1, KYNU, LAIR1, LAIR2, LAP3, LARS1, LASP1, LCP1, LDHA, LDHAL6A, LDHB, LDHC, LGALS1, LGALS3BP, LGALS9, LGALS9B, LGALS9C, LGMN, LIMS1, LIPA, LMNA, LMNB1, LMNB2, LPL, LPXN, LRRC47, LRRFIP1, LSM12, LSP1, LTA4H, LUC7L2, LYPLA1, LYZ, MACROH2A1, MAGED2, MAGOH, MAGOHB, MAN2B1, MANBA, MANF, MAP1S, MAP4, MAPK1, MAPK14, MAPK3, MAPRE1, MARCKS, MARCKSL1, MAT2A, MAT2B, MCCC2, MCM3, MCM7, MDH1, MDH2, ME1, ME2, METAP2, MICAL1, MMP1, MMP14, MMP9, MOV10, MSN, MSR1, MT1E, MT1G, MT1M, MT1X, MT2A, MTDH, MTHFD1, MTHFD2, MTPN, MX1, MYDGF, MYH9, MYL12A, MYL12B, MYL6, MYL6B, MYO1E, NAA15, NAA50, NACA, NAGA, NAGK, NAMPT, NAP1L1, NAP1L4, NAPA, NAPB, NAPRT, NARS1, NASP, NCF1, NCF2, NDRG1, NEDD8, NHERF1, NIBAN1, NID1, NIT1, NLN, NME1, NME2, NME3, NONO, NOP58, NPC2, NPEPPS, NPM1, NQO1, NRDC, NRGN, NRP1, NRP2, NSF, NSFL1C, NUCB1, NUCKS1, NUCLEOLIN, NUDC, OAS3, OGFR, OLA1, OLFML3, OPLAH, OSBP, OSCAR, OSGEP, OSTF1, OTUB1, OTULIN, P4HB, PA2G4, PABPC1, PACSIN2, PAFAH1B1, PAICS, PAK2, PARK7, PARP1, PARP10, PAXX, PBDC1, PCBP1, PCBP2, PCBP3, PDCD6IP, PDIA3, PDIA4, PDIA6, PDLIM5, PEBP1, PEPD, PEX19, PFDN1, PFDN2, PFDN4, PFDN6, PFKL, PFKP, PFN1, PGAM1, PGAM2, PGAM4, PGD, PGK1, PGK2, PGLS, PGM1, PGM2, PHF5A, PHGDH, PIGR, PINLYP, PITPNB, PKLR, PKM, PLAUR, PLD3, PLEC, PLEK, PLG, PLIN3, PLOD1, PLOD3, PLPBP, PLS1, PLS3, PLXNB2, PMP2, PMPCA, PMPCB, PNP, POTEE, POTEF, POTEI, POTEJ, PPA2, PPCS, PPIA, PPIAL4A, PPIAL4D, PPIB, PPIF, PPIL1, PPM1F, PPM1G, PPP1CA, PPP1CB, PPP1CC, PPP2R1A, PPP2R2A, PPP2R2B, PPP2R2C, PPP2R2D, PPP5C, PPP6R1, PPT1, PRDX1, PRDX2, PRDX3, PRDX6, PREP, PRKAR2A, PRKCSH, PRKDC, PRMT1, PROS1, PRPF19, PRPH, PRRC2C, PRTN3, PSAP, PSMA1, PSMA2, PSMA3, PSMA4, PSMA5, PSMA6, PSMA7, PSMA8, PSMB1, PSMB10, PSMB2, PSMB4, PSMB8, PSMC1, PSMC6, PSMD1, PSMD14, PSMD2, PSMD3, PSMD4, PSMD6, PSME1, PSME2, PSME3, PTBP1, PTGDS, PTGR1, PTK2B, PTPN12, PTPN6, PTPN7, PURB, PYCARD, PYM1, PZP, QSOX1, RAC1, RAC2, RAC3, RACK1, RAD23B, RAN, RANBP1, RANBP2, RAP1GDS1, RARS1, RBM8A, RBMX, RCC2, RDX, RELA, RFTN1, RHOA, RIDA, RNASET2, RNF114, RNH1, RNPEP, RPL10A, RPL11, RPL12, RPL14, RPL15, RPL18, RPL18A, RPL19, RPL21, RPL22, RPL23A, RPL29, RPL3, RPL30, RPL32, RPL35, RPL4, RPL5, RPL7, RPL7A, RPL8, RPLP0, RPLP2, RPS10, RPS11, RPS12, RPS13, RPS14, RPS17, RPS18, RPS2, RPS20, RPS27A, RPS28, RPS3, RPS3A, RPS4X, RPS5, RPS6, RPS8, RPS9, RPSA, RRBP1, RTN4, S100A11, S100A9, SAFB, SARNP, SART3, SCFD1, SCPEP1, SDC2, SDCBP, SDF4, SDHA, SEC22B, SEC23B, SEC24A, SEC31A, SEMA7A, SEPTIN11, SEPTIN2, SEPTIN9, SERPINB8, SERPINF1, SERPING1, SERPINH1, SERPINI1, SET, SETSIP, SF3A3, SF3B1, SF3B2, SF3B3, SF3B4, SF3B6, SFPQ, SGTA, SH3BGRL, SH3BGRL3, SH3BP1, SH3KBP1, SHMT2, SIAE, SIL1, SIRPA, SIRPB1, SKP1, SMARCC1, SMARCC2, SMARCE1, SND1, SNRNP200, SNRPB2, SNRPD1, SNRPD2, SNRPD3, SNX2, SNX6, SNX9, SOD1, SOD2, SPAG9, SPP1, SQOR, SQSTM1, SRP14, SRP54, SRRM1, SRRT, SRSF1, SRSF6, SSB, SSBP1, ST13, STAT1, STAT2, STAT3, STIP1, STK10, STK26, STRAP, STX12, STXBP2, SUMO2, SUMO3, SUMO4, SUPT16H, SYNCRIP, TAF15, TAGLN2, TAGLN3, TALDO1, TBCA, TBCB, TCEA1, TCEA2, TCP1, TES, TFPI2, TGFB1, TGFBI, TGM2, THOP1, THRAP3, TIMP1, TIMP2, TKT, TLN1, TLN2, TMEM69, TMPO, TMSB10, TMSB4X, TNFAIP6, TNFAIP8, TNFRSF1B, TOP1, TOR1AIP1, TPD52L2, TPI1, TPM1, TPM2, TPM3, TPM4, TPP1, TPP2, TRAF1, TREM2, TRIM25, TRIM28, TRMT112, TSC22D1, TSC22D2, TSN, TSNAX, TTLL12, TUBA1A, TUBA1B, TUBA1C, TUBA3C, TUBA3E, TUBA4A, TUBA4B, TUBA8, TUBAL3, TUBB, TUBB1, TUBB2A, TUBB2B, TUBB3, TUBB4A, TUBB4B, TUBB6, TUBB8, TUBB8B, TWF2, TXLNA, TXNDC12, TXNDC17, TXNL1, TXNRD2, TYMP, UBA1, UBA6, UBA7, UBAP2L, UBE2J1, UBE2N, UBE2NL, UBE2V1, UBE2V2, UBFD1, UGDH, UGGT1, UGP2, UNC45A, UNC93B1, UPF1, USO1, USP14, USP5, USP7, VAPA, VARS1, VASP, VAT1, VCL, VCP, VIM, WARS1, WDFY4, WDR1, XIRP1, XPO1, XRCC5, XRCC6, YARS1, YBX1, YBX2, YBX3, YWHAB, YWHAE, YWHAG, YWHAH, YWHAQ, YWHAZ, ZC3HAV1, ZNF428, ZYX

Column: media-4.xlsx-Sheet1-Target
Caption: Primer sequences were designed using either Primer-BLAST78 or PrimerBank.79 Primer sequences are listed in **Dataset 4**  Dataset 4. qPCR primer sequences
Genes (16): ACTB, CCL17, CCL22, CD44, CEBPB, CXCL10, GAPDH, MRC1, OLIG2, SERPINE1, SNAI1, SNAI2, STAT3, TGFBI, TWIST1, ZEB1

Column: media-3.xlsx-Sheet1-Receptor; media-3.xlsx-Sheet1-ENSEMBL_Receptor
Caption: is expressed by GSC-20s and the ligand is present in M2 CM (Fig. 4b; **Dataset 3**)  Dataset 3. Receptor-ligand pairs identified from Receptor-ligand analysis of GSC-20 transcriptome and THP-1 macrophage proteomics
Genes (139): ABCA1, ACKR1, ACKR2, ACKR4, ACVRL1, ADGRG1, ADORA2A, ADRA2A, AGER, ALCAM, AMFR, ASGR1, ASGR2, AXL, C3AR1, C5AR1, C5AR2, CACHD1, CAV1, CCR1, CCR4, CD109, CD163, CD1B, CD22, CD247, CD33, CD36, CD44, CD46, CD47, CD63, CD68, CD81, CD93, CHRNA4, CLEC4M, COL13A1, CXCR2, CXCR4, DDR1, DDR2, DPP4, DYSF, EGFR, ENG, EPHB2, F2R, F2RL1, F3, FCGR2A, FGFR2, FPR1, FPR3, FZD8, GPIHBP1, GPR75, GRM7, HAVCR2, HFE, HLA-F, IFITM1, IFNAR1, IGF2R, IL17RC, INSR, ITGA1, ITGA11, ITGA2, ITGA2B, ITGA3, ITGA4, ITGA5, ITGA6, ITGA8, ITGA9, ITGAL, ITGAM, ITGAV, ITGAX, ITGB1, ITGB2, ITGB3, ITGB5, ITGB6, ITGB8, KDR, KLRC1, KLRC2, LDLR, LRP1, LRP4, LRP5, LRP6, LRP8, LSR, MAG, MERTK, MRC2, MUSK, NT5E, PLAUR, PLGRKT, PTGER4, PTPRC, PTPRF, RECK, RIPK1, ROBO4, S1PR1, SCARB1, SDC1, SDC2, SDC3, SDC4, SELE, SELP, SLC1A5, SMAD3, SORL1, SORT1, TBXA2R, TFRC, TGFBR1, TGFBR2, TGFBR3, THBD, TLR1, TLR2, TLR4, TLR6, TMPRSS6, TNFRSF11B, TNFRSF1A, TNFRSF1B, TREM2, TYRO3, VANGL1, VLDLR

Column: media-3.xlsx-Sheet1-Ligand
Genes (47): A2M, AGRN, AGT, ANXA1, APOC2, APOE, B2M, C3, CCL3, CCL3L1, CCL5, CD14, CFH, COL1A1, COL6A1, COL7A1, CXCL10, CXCL8, CXCL9, ECM1, F13A1, FN1, GAS6, GPI, GRN, HMGB1, HP, IGFBP4, LGALS1, LGALS3BP, LGALS9, LPL, LYZ, MMP1, MMP9, NAMPT, NID1, PLG, PROS1, S100A9, SERPING1, SPP1, TGFB1, TGFBI, TGM2, TIMP1, TIMP2

Column: media-3.xlsx-Sheet1-ENSEMBL_ligand
Genes (47): A2M, AGRN, AGT, ANXA1, APOC2, APOE, B2M, C3, CCL3, CCL3L3, CCL5, CD14, CFH, COL1A1, COL6A1, COL7A1, CXCL10, CXCL8, CXCL9, ECM1, F13A1, FN1, GAS6, GPI, GRN, HMGB1, HP, IGFBP4, LGALS1, LGALS3BP, LGALS9, LPL, LYZ, MMP1, MMP9, NAMPT, NID1, PLG, PROS1, S100A9, SERPING1, SPP1, TGFB1, TGFBI, TGM2, TIMP1, TIMP2
